Source: Rummagene, which extracts columns of genes from supplementary tables. Genes are given as human symbols even where the study used another organism, and not in the table's order.

Genes (5): SP5 SP8 PDCD2 EXTL3 SPR
Column: RA-008-C7RA12387F.nxml--Types
Caption: gravies, while a* values were not significantly different for, except for RPR and SPR (**Table 4**)  Colour differences in commercial and experimental flavouring oil graviesaL*RASARP5RP8RPRSP5SP8SPR

Paper: PMC9076990
